Source: Rummagene, which extracts columns of genes from supplementary tables. Genes are given as human symbols even where the study used another organism, and not in the table's order.

Genes (16): BPIFB4, CCR5, DDR1, IFI30, IFITM3, IL6, MBL2, MEFV, MUC5B, TAS2R38, TIRAP, TLR3, TLR7, TMPRSS2, TNFRSF13C, TNFRSF1A
Column: main.nxml--Gene
Caption: are implicated in the progression of COVID-19 infection and disease severity are described in **Table 3**  Candidate genes, their polymorphisms and their association with COVID-19 severity and susceptibility in select populations3p21.31 clusterAndrogen receptorBPIFB4Complement 3CCR5TLL-1GOLGA3, DPP7, TMPRSS2IFI30MEFVIFITM3LZTFL1, XCR1, CCR9, FYCO1, SLC6A20, CXCR6, HNRNPK, RMI1, IFNAR2, ABOMBL2MUC5BPNPLA3, TLL-1TAS2R38DDR1TLR3TLR7TMPRSS2TNFRSF1ATNFRSF13CVitamin D (DHCR7/NADSYN1), CYP2R1IFNλ3IFNλ4TIRAPIL-6TMPRSS2/MX1 (21q22.3) locus

Paper: PMC9195407
